Paper: PMC8482465
Source: Rummagene, which extracts columns of genes from supplementary tables. Genes are given as human symbols even where the study used another organism, and not in the table's order.

Column: ao1c03681_si_002.xlsx-Table_S1-Unnamed_1
Caption: ao1c03681_si_002.xlsx
Genes (199): ABLIM1 ACTL6A ADAR ADD1 ADD3 AGO1 AGO2 AGO3 AHCYL1 AP2A1 AP2A2 AP2B1 AP2S1 APOBEC3F APOBEC3G ARHGAP30 ARID1B ASPSCR1 ATXN2 ATXN2L BAG6 BMP2K CAPRIN1 CAPZA2 CASC3 CCAR2 CD48 CD5 CELF1 CLINT1 CLTA CLTB CLTC COL1A1 COL1A2 COP1 CORO1C CPSF1 CPSF2 CSDE1 CSTF1 DAZAP1 DBNL DCP1A DDX1 DDX17 DDX6 DHX15 DHX30 DHX36 DHX9 DNTTIP1 DPF2 DZIP3 EDC3 EDC4 EFCAB5 EIF2AK2 EIF2S3 EIF3A EIF3D EIF3I EIF4A3 EIF4E EIF4G1 ELAVL1 EPSTI1 EWSR1 FAM120A FBXO11 FIP1L1 FLII FMR1 FOSL1 FOSL2 FUBP3 FXR1 FXR2 G3BP1 G3BP2 GAK HDAC2 HNRNPDL HNRNPH1 HNRNPH2 HNRNPL HNRNPR HNRNPUL1 HNRNPUL2 HSPH1 IFI16 IGF2BP3 ILF2 ILF3 JUN JUNB JUND KHDRBS1 KHSRP KLHL12 LARP1 LARP4 LARP4B LSG1 LSM12 LSM14A MAGOH MBNL1 MCRIP1 MIDEAS MKI67 MOV10 MYL6B MYO1B MYO1D NCBP1 NCBP2 NOP10 NPLOC4 NUFIP2 PABPC4 PATL1 PCBP1 PCBP2 PGAM1 PPM1G PPP1CB PPP1R12A PRKRA PRRC2A PRRC2B PRRC2C PSPC1 PTBP1 PTBP3 PURA RACK1 RALY RBM14 RBM8A RBMS1 RCC2 RPL26L1 RPL36 RPLP1 RPSA RSL1D1 RTCB RTRAF RUNX1 SERBP1 SF1 SIRT1 SLC25A6 SLIRP SMARCA2 SMARCB1 SMARCC1 SMARCC2 SMARCD2 SMARCE1 SMTN SNRPD1 SPTBN1 SQOR SRI STAU1 STAU2 STK40 STRAP SYNCRIP TCOF1 TDRD3 TFG TIAL1 TMPO TNRC6A TNRC6B TRIM21 TSLIG3A TTN UBL4A UNC45A UPF1 UPF2 USP10 VAPA VCF1 VCP WDR33 XRCC5 XRCC6 XRN1 XRN2 YBX3 YTHDC2 YTHDF1 ZCCHC3 ZFR

Column: ao1c03681_si_002.xlsx-Table_S2-Table_S2_List_of_interactors_shared_between_FOSL1_and_FOSL2
Caption: ao1c03681_si_002.xlsx
Genes (29): ADAR ASPSCR1 BAG6 CAPRIN1 DHX15 DHX9 EIF2AK2 EIF3I EIF4E EIF4G1 FAM120A FXR2 HNRNPH1 HNRNPH2 HSPH1 ILF2 JUNB LARP4 NUFIP2 PRKRA PRRC2A RBM8A RUNX1 SERBP1 SIRT1 STAU1 STRAP TFG VAPA

Column: ao1c03681_si_002.xlsx-Table_S3-Table_S3_Ingenuity_Pathway_analysis_-_Cellular_Localization_of_FOSL1_and_FOSL2_interactors
Caption: ao1c03681_si_002.xlsx
Genes (161): ACTL6A ADAR AGO1 AGO2 AGO3 AP2A1 AP2A2 AP2B1 AP2S1 APOBEC3F APOBEC3G ARID1B ASPSCR1 ATXN2 ATXN2L BAG6 BMP2K CAPRIN1 CASC3 CCAR2 CELF1 CLINT1 CLTA CLTB CLTC COL1A1 COL1A2 CPSF1 CPSF2 CSDE1 CSTF1 DAZAP1 DCP1A DDX1 DDX17 DDX6 DHX15 DHX30 DHX36 DHX9 DNTTIP1 DPF2 DZIP3 EDC3 EDC4 EFCAB5 EIF2AK2 EIF3A EIF3D EIF3I EIF4A3 EIF4E EIF4G1 ELAVL1 EWSR1 FAM120A FBXO11 FIP1L1 FMR1 FOSL1 FUBP3 FXR1 FXR2 G3BP1 G3BP2 GAK HDAC2 HNRNPDL HNRNPH1 HNRNPH2 HNRNPL HNRNPR HNRNPUL1 HNRNPUL2 HSPH1 IGF2BP3 ILF2 ILF3 JUNB KHDRBS1 KHSRP KLHL12 LARP1 LARP4 LARP4B LSM12 LSM14A MAGOH MBNL1 MCRIP1 MIDEAS MOV10 NCBP1 NCBP2 NOP10 NUFIP2 PABPC4 PATL1 PCBP1 PCBP2 PGAM1 PRKRA PRRC2A PRRC2B PRRC2C PSPC1 PTBP1 PTBP3 PURA RACK1 RALY RBM14 RBM8A RBMS1 RPL26L1 RPLP1 RPSA RSL1D1 RTCB RTRAF RUNX1 SERBP1 SF1 SIRT1 SLC25A6 SLIRP SMARCA2 SMARCB1 SMARCC1 SMARCC2 SMARCD2 SMARCE1 SNRPD1 SQOR STAU1 STAU2 STRAP SYNCRIP TDRD3 TFG TIAL1 TNRC6A TNRC6B TRIM21 TSLIG3A TTN UBL4A UPF1 UPF2 USP10 VAPA WDR33 XRCC5 XRCC6 XRN1 XRN2 YBX3 YTHDC2 YTHDF1 ZCCHC3 ZFR

Column: ao1c03681_si_002.xlsx-Table_S3-Unnamed_9
Caption: ao1c03681_si_002.xlsx
Genes (67): ABLIM1 ADAR ADD1 ADD3 AHCYL1 ARHGAP30 ASPSCR1 BAG6 CAPRIN1 CAPZA2 CD48 CD5 COP1 CORO1C DBNL DHX15 DHX9 EIF2AK2 EIF2S3 EIF3I EIF4E EIF4G1 EPSTI1 FAM120A FLII FOSL2 FXR2 HNRNPH1 HNRNPH2 HSPH1 IFI16 ILF2 JUN JUNB JUND LARP4 LSG1 MKI67 MYL6B MYO1B MYO1D NPLOC4 NUFIP2 PPM1G PPP1CB PPP1R12A PRKRA PRRC2A RBM8A RCC2 RPL36 RUNX1 SERBP1 SIRT1 SMTN SPTBN1 SRI STAU1 STK40 STRAP TCOF1 TFG TMPO UNC45A VAPA VCF1 VCP

Column: ao1c03681_si_002.xlsx-Table_S5-Unnamed_1
Caption: ao1c03681_si_002.xlsx
Genes (24): ATXN2 CD48 CD5 COL1A1 COL1A2 DHX15 EIF4E FOSL1 FOSL2 HDAC2 HNRNPH1 HNRNPH2 IFI16 ILF2 KIF2C LARP4 MYO1D SERBP1 SMARCE1 STAU1 SYNCRIP TRIM21 USP7 VAPA
